Paper: PMC8692905 (part 3 of 5)
Source: Rummagene, which extracts columns of genes from supplementary tables. Genes are given as human symbols even where the study used another organism, and not in the table's order.

Column: thnov12p0910s11.xlsx-MP1_var-Supplementary_Data_Table_10_Variable_genes_within_clusters
Caption: Supplementary table 10  Click here for additional data file
Genes (2011): CISD1 SLCO2B1 SEPTIN11 ZBTB38 DDRGK1 HPCAL1 LGALS3 PLK3 GMFB COX5B ATP6AP1 ATP6V1D SCYL2 CHTOP NAMPT MPEG1 PALLD COL1A2 SLC25A5 FAH NOP10 ANKRD10 HNRNPDL C3 KLF10 NDUFB11 CTSC H4C3 LAMTOR5 ESD STX8 SCAF11 CWC15 NOMO1 DCXR NPC1 CXCL1 CD55 TSC22D2 HM13 RAD21 BRAP AGO3 CLU ALOX5AP PTPN1 LEPROT GLRX3 MYD88 ARPC4 PDXK PLXNC1 FAM110A SMARCC1 UBE2J1 STAT4 FABP5 CNOT2 KATNA1 YJU2B CCDC50 RGS2 EMC3 AGPAT2 RUNX1 BAG3 LAP3 ZSWIM6 NSMCE1 ILRUN CLIP1 RANBP1 PRDM4 SUPT6H ARHGAP21 APRT SUSD6 TRMT112 NEK7 SLC3A2 PPFIBP1 PSMB8 BLOC1S1 IBTK LSM10 PRG4 ZC3H4 GLG1 IPO9 TMEM127 FSTL1 SORBS1 IARS2 TRIM25 TNRC6A PANX1 ACTR10 NAP1L4 ZFP36L1 UTP11 ACP2 NDUFB3 DUSP1 MRC2 PLAC9 BUB3 CLEC2B SDC2 ZNF407 NAP1L1 DNAJC3 CCL2 EHD1 MAP2K1 PTPN18 RTF1 SERPINE1 RETN JAML GM2A CHD1 SLFN5 LIMS1 MEDAG ARCN1 SLC11A2 LGALS2 PNP PRDX3 OSTC TAGLN2 RHCG TECR RECQL UHMK1 SIVA1 SYF2 CYBB B2M IFIH1 ATXN7L3B MANF TFDP1 SLC11A1 ATP2A2 MAU2 TMEM59 RAB5C TRMT6 CHORDC1 PHACTR1 GRN PRKD3 S100A9 DNAJC15 SAFB2 CBFB KPNA2 SMC3 CYBA RNF13 KRT10 HAAO PELO ENAH CDYL EIF5B UPF3B METTL9 SMARCA4 AMZ2 COMT USP10 RETREG3 EML4 MTPN MET FYTTD1 CNN3 MBD2 DNAJC2 NDUFS3 HPRT1 PARP14 ADD1 NSD2 FNDC3B CSNK2A1 DBI SESN3 LMAN2 SIK3 NPEPPS ULK1 GON7 SEPTIN9 SIGLEC9 CARD19 DPH1 WDR43 MDM4 ERH ARHGEF10L MSL3 DNAJB11 CDC37 NCEH1 PCYOX1 PSMC3 MED8 SDF4 PDCD5 BIN1 NCBP2AS2 CDK14 LILRA6 POLR1F UFM1 PDK3 MCMBP CHCHD7 LAPTM5 ELOVL7 SNRNP27 CAMK2D EIF3CL UBE3C XRCC4 EDNRB WHR1 MYO9B MRPL55 TMBIM1 ZCCHC17 ISG20 ATP5IF1 CCT7 SRI NCR3LG1 NDUFV2 STT3B KDM5D LMO7 TGIF2 RIOK3 STAB1 AACS COMMD9 PDIA3 CNOT1 FKBP1A PSMD14 ATP5MJ PAIP2 YKT6 REST MYC IWS1 TPD52L2 FTSJ1 CUX1 ANAPC11 NKIRAS2 RSU1 SLC38A1 EIF3F TOMM22 FUCA1 DPCD NFKBIA TTC3 ADAM28 USP16 SKIL POLR2J CCL3 KAT8 STRN C5orf24 CCNC INHBA SBF2 MPP1 SLC39A14 PSMC6 TRIOBP MFSD1 BPNT2 CCDC80 PTN EIF2S3 RPS4X SCARB2 TUG1 NBPF14 CAPG FUCA2 PLEKHM2 COMMD4 HSPA1A BTG3 PFKFB3 AKIRIN1 IER3 AK2 FNBP1 NUCB1 TNF SDCCAG8 COPB1 CD63 MFF OSGIN1 SETD2 BOD1L1 CSRP2 PTPRE ANKRD36 UBXN2A RPS7 ATP5F1A PLPP5 AEBP1 CYFIP1 CD226 CRELD1 GOLGA3 KCNAB2 ALG2 PLS3 GCLM SENP6 H3-3B PSMD6 DIP2C ATL3 MYH11 CD82 MCRIP2 SLC25A4 FILIP1L SELENOT USP3 SNX10 IST1 IFNAR1 CSF3R TCF4 TNFRSF10B CD93 PSMB2 CTSZ PTPN11 HMGB1 ATP5MC2 TRAPPC6A LAMTOR2 EIF4G3 EIF1B TREM1 THBS2 LACTB SEC31A IQGAP2 ARL1 SDF2 CCRL2 CLEC12A GNS SSBP3 GALNT1 RNF130 PLD1 MRPL47 ACSL4 NOL8 FSAF1 TPM1 SNF8 HTATSF1 MRPL41 ACP5 COX7A1 PKIG GGA2 NAGK SKI CAPZA2 TMEM167A HSPD1 PDLIM1 CREB3 WDR26 GPR183 COP1 TGFBI OAZ2 ATP6V1H AIMP1 CCL7 HLA-DMB CWC25 TPI1 FGL2 C6orf62 ELL2 PLPP1 GNB4 VPS29 HIGD1A SLIRP MTMR9 GBA1 CTSD SPTY2D1 SAP18 CYP20A1 RNF10 CIB1 IFITM3 EPAS1 SLC16A1 HMGN2 CALD1 PRKAR1A MCTP1 HTRA1 PAPOLA VOPP1 ATP6V0E1 NAA20 CDK5RAP3 RPL13A FOXN3 PGAP6 H2AZ1 FCN1 ZC3H7A HLA-DRA EMB MRPL18 GOLM2 SIRPA NCKAP1L MGST3 RBM39 ITGAE CARS1 PTAFR NME1 ADAM8 RHOG RPS4Y1 ANPEP NRIP1 SRP72 SHKBP1 UQCR11 HLA-DPA1 LTBP2 TXNDC17 DPP7 SLC4A3 UFC1 SARAF RIT1 SDS TAF7 HBB NDUFS2 AAK1 PDZD8 ACLY FKBP15 ALG13 PSMD2 PLIN3 IMPA1 ATXN10 ZEB2 YBX1 DNAJB4 TMEM109 SLC25A44 TET2 CISD3 POLR2G PNISR VAT1 AP1G1 HLA-DRB5 SNRPN PRKCB HACD4 RNPEP SACM1L UCP2 SERF1A CTSB RCSD1 HNRNPF GPR84 CISD2 CRY1 IPO7 MRPL11 TLE4 NR3C1 METTL21A CCL4L2 AP1B1 TIMM13 LYPLA1 ZNRD2 SPCS1 SRSF1 FOLR3 SEPTIN10 PPP1R12A AUP1 ZDHHC17 SLC43A3 SHOC2 ZC3H13 F3 GLRX5 RBM26 KDM6B PSMC2 RSRC2 CYC1 MED28 TNFAIP3 EIF4G2 BCAP31 DPM3 RPN1 DHX15 EFEMP1 PMP22 VHL TNFRSF12A FBLN1 DSTN SPCS3 UQCRH CARD16 POR CANX LDHB ALDH1A1 NANS SLC25A39 NAXE LHFPL2 IGBP1 USP33 SPTBN1 SELENOM PDE4B EMC4 BGN TRAPPC10 RB1 MMP10 MCUB MS4A4A FMO2 GPAT4 POP4 PDE5A ANXA11 FHL1 CXCL3 PRKAG2 ANAPC13 HACD2 CD163 ATP5PF SUMO3 PSMB5 IL18 CCL3L3 ALDH2 CHMP4B ABI2 APH1B CBLB PDCD10 HLA-E CD80 CD36 RUVBL2 NUP62 EIF3D UBAP2L CHMP2B METAP2 CCT2 NUTF2 EIF3B BIRC6 CD81 UBE2H SBNO1 TAB3 STMN1 BHLHE40 CEBPZ TGIF1 DERL2 SYK GOLGA4 SPEN ARHGAP5 IL10RA PCOLCE2 PRCP EXOSC4 ACTA2 CYTH4 PLAU NAGA NEDD8 DERL1 TLR4 RBM3 PTGER4 ACADM TACC1 NDUFB8 PPM1G TASOR MAP3K7 CIRSR YBX3 TMX2 TAOK3 ATRAID EDEM3 SF3B1 FGR HLA-DQA2 NDUFC2 NDUFB4 MAP7D1 C11orf96 TMX1 PSMA7 ZNF106 CD109 ACTN1 UQCRQ PLEKHA4 SMDT1 RALB SPATA20 SNAPIN SRPRB STAT1 MAP3K7CL KLF4 FGFR1OP2 PFKP LMO4 SLBP CNOT8 ROCK2 CSF2 DOCK10 ECH1 PSMB6 MGST2 PDGFRB CMAS UFD1 PMAIP1 AIF1 GORASP2 CSNK1G2 ABHD12 GNL2 VSIG4 ZC3H15 ARPC5 TOX4 FN1 CEBPB PANK3 STARD7 RPL8 SNAPC1 ATXN7 U2SURP GNPDA1 SEC61G H2AZ2 SOAT1 ACER3 ARF4 PFN1 IFI27 OPTN INSIG1 FTL DNMT1 CDC42EP3 TMEM167B TM9SF2 MAFF KCNE1 YIPF5 TNFSF15 SERF2 VAMP8 TULP4 MFSD11 BCL2A1 SPARC NXT2 MGLL SNRPD3 RNF7 TMEM106A NSUN3 UBA52 MINDY2 P4HB ZFAND5 SP3 ECHDC1 MGAT4A C2 LAMTOR4 RNF135 UBA6 FKBP5 THRAP3 CDCA4 TMEM208 CPQ FAM50A PI4K2A LMAN1 HBA2 PCNX1 SRRT YWHAB JUN TIAM1 DGKA HNRNPR CDK12 CAND1 PTAR1 HTATIP2 PHIP PIAS1 TXNL1 LTA4H KIAA0930 PICALM TUBGCP2 ACTG1 PLIN2 UQCRB ALKBH7 PPP1R14B USP7 TOR1A CLASP2 SLK PTPRJ ROMO1 PTBP1 MRPS15 IRF2 TGOLN2 ATP5MK CLIC1 CXCL8 FCGR2A CCNI FBXO32 SH3KBP1 MARCHF7 LILRB4 VPS41 TBC1D23 ZNF598 LRPAP1 STAU1 HECTD1 HSPA6 PSMA3 LRP1 EGR3 PPTC7 STK10 PELI1 ATP5F1C SYNPO NABP1 MFHAS1 RNF11 AGO2 HNRNPA3 SLAMF7 RALGAPA2 UPF2 SRRM1 COX4I1 HDC ATG12 CXCL5 TNRC6C PGK1 FNDC3A DCTN4 CD52 VPS13C CHFR PPP1R14A SLC35B1 IDH1 ZC3HAV1 RPS19BP1 NLRP3 GUK1 RGS5 SLC35F5 MLXIP FRZB TNFAIP6 ZNF226 UQCRHL MRPS16 SELENOF ACIN1 CFL1 SFR1 GOSR1 ST14 SIRAL2 IDH2 SLC30A1 ATP5PD LYSET ACOD1 TMEM147 NINJ1 ME2 ANAPC16 DICER1 RALA RHOA SMU1 HSPA4 BICD2 LYZ CHST15 ADAMTS9 LMOD1 IRGQ BANP DHX36 RNF149 HUWE1 GRAMD1A CHD1L ACTB RPS5 KANK1 VEGFA ECRG4 SET CDC73 OSBP ELOB EHD4 HS3ST1 PSMD1 OS9 SLC7A7 ATP9B PPIL4 FKBP1C CEP57 CD164 MED1 EDEM1 IRAK3 RNASE2 ITGB1 TMEM205 LRRC58 AHCY USP1 MRPS21 CNDP2 C1QB RBM48 CD46 ARHGAP30 CD86 CIAO2A MAML3 TDP2 AKR1C3 TSLIG1 SLC25A37 PNN OLFML2B JPT1 MED13 C1QA NAA15 NEMF PCDH7 GK SEL1L HMGA1 PRDX4 TGFBR2 NPPA ADAM9 AKAP12 LYAR CUTA MOB1B ATF6 RAP1A EMILIN2 RPS18 OSM SRP19 AP3S1 IL1A PRPF3 BLVRB FER CHIC2 PSMB7 RNASE1 BOLA2B AATF KHNYN ING2 GDE1 PSMB9 SATB1 HBA1 TMEM14B IFNAR2 IGSF6 GGA3 MYL9 TSN VAMP7 SGPP2 CYTIP LAMA2 BDP1 MYH10 BLOC1S6 RPS25 ACSL3 ANKLE2 VPS4B RPL18 EIF3J SPRING1 APLP2 SPTAN1 RTN3 NUCKS1 HNRNPA2B1 PBRM1 IPO5 GNAI2 SUMO2 ZNFX1 CD83 POLE4 RPS15A IRF2BP2 TMF1 ELK3 LILRB2 ASH1L ATXN2 NDUFA10 LSS LSM3 HSPH1 FUBP1 LIPA HSBP1 NR4A3 BRAF COX14 ACAA2 AOAH FUS G3BP2 GOLT1B ATP6V0B JMJD1C MSC SMN1 PPP1R12C PDLIM5 ABI1 TRAF3IP2 VCAN PCYT1A BCCIP FASTKD2 SEMA3C TSC22D3 GON4L RBM47 DCTN3 CYB5A CMC2 CREM WASL GLA TRAM1 DNM1L TFRC UBE2G2 RPS6KA3 GLIS3 SCD ELF2 JOSD1 SQLE S100B MYL7 AKAP17A ISCA2 BAALC UBE2L6 GGA1 ADM RAB6A MRPL19 DNAJC7 CXCR4 LAMP2 OSBPL2 RPLP0 ATP6V1E1 ILKAP SDHB ST8SIA4 UBALD2 PDIA4 KDM5B PGD TMEM219 MZT1 ANTXR2 TMSB4X RAB18 CREG1 FCGR3A APBB1IP PCM1 GNAI3 ITGAV RNMT ZNHIT1 CCT4 CDC5L MAD2L2 DUSP16 HSPA5 RPL29 B3GNT2 HEXA PUM2 RPL35A ANKRD36C SLC7A8 COQ10B BCL10 CKAP4 OGN RASGRP3 MIS18BP1 ECHS1 SEC23B C1orf162 CLTA RHEB ETHE1 ARFGAP3 KCTD12 CRIP2 NIPBL MPC2 CERS5 COX7B SRA1 SQSTM1 SGMS2 LSM14A TRAPPC2L SMC4 HCFC1R1 NOMO2 UBE3A ITPRIP OCIAD1 CXCL2 AKR1A1 SELENOP MS4A7 CTSG OST4 MARCKSL1 C7 MDM2 ABCF1 PRPSAP1 PARL FAT4 FERMT3 CEP170 KPNA4 PGAM1 SON ZFHX3 RNF103 LRPPRC VAMP5 SYPL1 IFT122 LITAF CMSS1 DRG1 GBE1 QSOX1 STX12 USP11 PRDX1 MCF2L PDSS2 IFI16 HLA-B HSP90B1 SURF4 KDM3B PSMF1 PTGER2 PTPN2 RAPGEF2 RGS4 RTF2 ADAM17 R3HCC1L VPS35 BORCS7 LZIC TXN RPS3A TIMM17A PSMD5 ATP5MC3 MGP TPM4 HYOU1 HLA-DOA NOL7 DTX2 STRAP ATP5F1B USF2 PEBP1 SLC38A7 GPNMB SNN TGFBR1 DENND4A IL13RA1 STOM ATP5F1D PPP1R12B UBE2I SPATA13 SASH1 RAB3GAP1 CNBP CNPPD1 DDX60L GGNBP2 VNN1 MAX DHRS3 CD14 SELENOK FCGRT SF3B2 COXFA4L3 PRUNE2 TNIP3 IL1RAP NR1D2 PDK4 REV3L AGPAT4 CCNT2 MYO1G PEPD KHDRBS1 ID3 SMG1 SMIM10L1 TRIP10 MIDN SF3A1 UBE2B AQP1 LDHA TRIP6 KGD4 FPR1 TFG RYBP FYB1 NPIPB11 CASP4 ADH1B USP8 PLP2 CYB5R4 UBE2Q1 TINF2 EMP1 UBE2V2 APOE DPH3 ZFR CTNNB1 PPP1CB PRELP LAMB3 PLXDC2 SIRT1 MAPKAPK3 HIGD2A TLN1 HEY1 GDI2 SND1 ARPC3 OTUB1 AHNAK SESTD1 IFI6 CTSL HIF1A GLRX MESD GSN LRRK2 ETFB B4GALT1 CSNK1A1 SEC61B NDUFS8 UGP2 TPSB2 CTNNA1 HSPA9 SNRPE SERTAD2 MMADHC NPC2 SRSF11 NUP50 VCP TCN2 TMED3 MAPKAP1 MS4A6A AP2S1 BTG1 PTRHD1 HIVEP1 DUSP3 SREK1 IL10 GLS NDUFS6 NMT2 N4BP2 SRP68 ARF6 LGALS1 MRPS10 RILPL2 DCAF7 RAB32 TYMP SMIM30 SNX5 COX7A2 SEPTIN6 ZNF706 ZNF302 MAP1B NCOA4 TSC22D1 VDAC3 CLEC4D NFKB2 SP100 OAZ1 ATP5F1E TXLNA SPP1 ELF1 TNS1 CS TOR1AIP2 SYNGR2 PHLDA1 HDGF PDPN RRAD SMAP1 DCN PTTG1 GSR BLOC1S2 TMSB10 CEBPZOS MRPS18C EIF4E HNRNPM ABRACL IFITM10 SEC31B SLC5A3 TCEA1 DNAJB9 PLCXD1 GGCT GSTK1 TMED2 NCBP3 FMNL2 PLAC8 ARLN RPL38 EMG1 SLC38A2 CCDC18 PRPF8 MANBA DAD1 NDUFS5 CFAP36 RPS19 ERRFI1 ZDHHC20 GLIPR2 C9orf72 SERPING1 ELOA MRPL24 KDELR2 OXSR1 RPL10 PBX3 PITPNM1 TIMM8B TXNRD2 PSMD4 ENG RAB21 CCDC93 ARL6IP1 CCL4 TTC39B PIM1 SLC1A3 MMP19 CCDC146 CCAR1 LSM7 LAPTM4A NENF AP3D1 CSRP1 ZFYVE16 OLR1 FTH1 GPX1 ATF3 RETREG2 DOCK4 SNRPC UBE2V1 SORL1 DOCK2 PMEPA1 C5AR1 PHC2 CCL5 PRKCD LUZP1 NONO TRA2A IDH3G KCTD20 HNRNPD TRMT5 ETS2 OGT CST7 MSN ARF3 WNT5A SAMSN1 RAP2B TNFAIP2 OSTM1 MICALL1 FAF2 RNF19B FAM120A CPEB4 GTF2A2 FABP4 NICOL1 VDAC2 TIMP1 PTK2B NBN NDUFA12 CD58 SYNCRIP KLC1 CIAO2B DOCK5 COTL1 NPL SELENOH SEC62 SSH2 RASSF1 DR1 DNAJB1 SLC71A2 IL6 LEO1 RBM17 ASAP1 CAMTA1 DMXL2 TRIR RPL37 IL2RA PHAX PSPC1 ABLIM1 NAF1 HMGN3 CNOT12 LATS1 FOLR2 PLBD2 IFITM2 MGAT1 CAST CRYAB CFH SPRY1 ARID5B SUGT1 NUCB2 IRS2 RSL1D1 USE1 TUBA1A PLEKHA2 TMEM184C MYOF PIGT ISCU TRIM26 ADNP2 APOBEC3C PSME2 BTG2 SLA XRCC5 RPRD1B NDUFC1 SCFD1 BRMS1 GNG5 NDUFAF8 UQCRFS1 SERPINB2 ANP32B RPS23 NRBP1 SRSF4 CITED2 TPM3 DSE EGR1 WIPF1 USO1 GSTP1 CD37 NRIP3 YTHDC1 LBR WBP11 PSAP PTEN HLA-DQA1 HNRNPH3 PDCD6 CAMSAP2 AP2M1 BAP1 ARID4A CORO1C PIK3AP1 MMP1 NDUFA1 NBPF10 MCTP2 PPID CCL20 WDR11 ZNF609 NEGR1 APOC1 GTF2A1 HEBP2 SSH1 TREM2 BCAS4 MITF CIITA PCGF3 THBD SLC7A11 STK3 MRPL36 MCRIP1 IGFBP5 HSPA1B CLK1 EID1 PTGS2 KIF5B EIF3H RCAN2 HBD FGF7 TYROBP SH3BGRL3 CTTNBP2NL POLR2A SCAMP2 MACROH2A1 TMEM123 EVI2B ENY2 TSSC4 RPL28 VIM RPS2 SECISBP2L RPSA PDHX NIBAN1 ADCK2 MTPAP IL33 ACP1 MTMR6 SERAC1 MRPS12 RPL12 G0S2 FXR2 AHSA1 NMD3 UBE2E1 BRD1 SCAND1 KCNN4 ANKRD28 HEXIM1 PLEK MDH1 XBP1 POLE3 CCDC59 OASL CCL22 SLC8A1 UACA ZHX2 CALM3 MCEMP1 LAMP1 CELF2 CALR SLC12A7 FAM13B ANGPT1 RAB1A SEC13 AP4S1 RTRAF SPARCL1 WDR35 ABL2 HMGCS1 CTSH CYB5R1 IER3IP1 SELENOW THAP4 LGMN TOP2B GSPT1 TJP1 SVIL TAF1D ITGAX SBDS CCT3 CRIM1 EPB41L3 GNL3 SERBP1 CDK2AP2 DUSP2 NDUFB2 RUFY3 GPX4 HLA-DRB1 C11orf58 MED4 PPP1R18 ATP11C CD47 UQCC2 AURKAIP1 NAA50 SLC39A10 S100A8 NDUFB9 MICOS13 KCTD10 GCNA MRPL13 TCEAL9 TMEM176A MNDA EGLN1 FBP1 DCTD CSTB SUPT16H NF1 N4BP2L2 INF2 RPN2 ZNF766 NUDT5 CD9 CYRIA DRAM2 PHACTR4 SFT2D1 TTN LAGE3 PPP2R3C MICAL2 DENND5A NDUFAF2 ARL13B REL EMC7 FOSB VASP PPP6R3 SMIM3 FAU CMTM6 FLT1 C9orf78 RIMKLB RRAGC PTPN9 NEDD4L DDX21 ARPC1B UBE2D3 STX7 ATP5PB NBDY TUBGCP6 SLAIN2 TXNRD1 RPSA2 TSPAN3 LY96 ASL ZNF91 MGAM IGFBP7 SAMHD1 MAGOH PMPCB NSMAF HELZ ACADVL DAB2 RDH11 FKBP2 TRAF3 CEBPG CRELD2 SGTB DLL4 EDF1 NUP205 MARCO LST1 GOLIM4 SSR1 NCOA7 COLGALT1 CLIC2 SEC23A MAP3K8 PLD3 TOLLIP IKBKB MSR1 ERGIC1 RAI14 ACKR3 NOSIP NRDC EIF3C STEEP1 TIMM23 ATP2B1 NUDT1 HPGDS TMED10 MPC1 CD274 PTPRA WARS1 PAK1 MOB1A GAA CSKMT DEF8 NIFK SDC3 PPP2R5A CAPNS1 TRPM7 RABEP1 DUSP23 AREG MRPL20 BTRC WASHC2C HADHB BAG6 NUFIP2 TSR2 TPP2 SPART NBL1 COG3 EIF4A3 MRPL14 USP47 MXD1 PSME1 RIN2 CCDC167 PDGFA RBM25 PRKDC JTB VMP1 GLUL COX7A2L UNC50 MRPL57 SAFB CXXC5 DELE1 NEU1 CCL18 SAT1 PHF10 BRD2 GAPDH THNSL1 ASCC2 TMBIM6 CLINT1 EWSR1 PLPP3 GNB2 AAR2 SEC24A TP53BP2 PCNP SSTR2 MAP2K3 TM9SF3 CCDC71L NR1H3 SIGLEC10 POLDIP3 STAT6 COMMD7 MPHOSPH8 MYDGF RMDN3 ZNF217 PTP4A1 SLC44A1 ZNF800 UBR4 SNX3 NFKBIZ PLAA GPR137B EXOC1 CKS2 C22orf39 GPATCH11 KATNBL1 MRPS5 USP12 OSER1 ARHGAP26 COL14A1 TPR UQCRC1 SLC25A53 THBS1 STARD3NL RP2 PITHD1 CCDC47 ADAR F13A1 STK26 PHLDA2 AMD1 AGFG1 MACF1 NEXN VAPA TCTA GNAS AFTPH HPS1 CFP JAK1 TUBB GNPTAB NOTCH2 CPSF6 ALCAM CRADD MADD ADAMTS4 IL1B STIP1 TSPAN14 NEK6 C1QBP ITCH RPS14 OLFM1 BRI3 PHF20 RPL23 KRR1 MIEN1 COPS9 PITPNB S100A12 AK6 PRPF6 STAG2 SMG5 UBE2K SLCO4A1 CALCOCO2 ZPR1 CAPZB SP140L IL7R ZYX PDS5A ABCA1 UBR5 SF1 ABCC3 SPCS2 ELOC ALG5 UTP3 ANGPT2 DYNLT1 CLK4 SIRT7 ERAP1 ALDH3A2 STK17A AHR PHPT1 ANXA7 SOX4 SCPEP1 RNF114 CSNK2A3 RUBCNL USP15 TMEM38B RAB12 NELFE GPX3 IFITM1 HNRNPU PPP1R11 FHOD1 ELAVL1 KANK2 KMT2E GEM PLEKHO1 IQSEC1 LRRFIP1 MAN2B2 FIS1 USP9X BCL6 TPRKB ADPGK RPS11 DYNLL2 YIPF6 CD84 PSENEN DKK3 ADORA3 INTS1 PLEKHG3 TBC1D12 CSTA SYNPO2 ETFDH HLA-C DRAM1 RAD23B HUS1 MRPL33 MAFG FPGS DNAJB12 SLC25A24 FBXO30 SLC48A1 RNF111 CBX3 ZFX WNK1 TMT1A BCLAF1 STARD9 S100A11 RARRES2 PIH1D1 IMPDH2 CHD4 TAX1BP1 FEM1C SDCBP BCAT1 SRP9 DDB1 GTF3A MFSD2A HIP1

Column: thnov12p0910s11.xlsx-MP2_var-Supplementary_Data_Table_10_Variable_genes_within_clusters
Caption: Supplementary table 10  Click here for additional data file
Genes (2267): CMTM3 MDFIC LMAN2 SYTL2 MTDH MYL2 MEDAG DCBLD2 PARP1 RPL8 SUGT1 STMN1 HIVEP2 AGTPBP1 SET BIRC3 CRISPLD2 C7 UHRF2 LARS1 DDX6 FAM168A SMARCA5 KMT2A FCGR3B RAB34 HPSE PSME3IP1 TMEM50A COA3 KLF12 RO60 APRT DAZAP2 CTSD GPX3 CIRBP SDHB KMT5B HSPH1 GPBP1 DHX9 UFD1 SLC9D1 FRZB CMC1 CKB SRGAP1 RPL37A PAK1 WARS1 ZC3H11A MYH11 NQO2 YY1AP1 TNFAIP3 PIGS TRAK1 SLC39A8 PLRG1 KLF9 MASTL COPS8 ANP32E NOL7 ARNT PANX1 RAPGEF1 FTL TAPBPL NAMPT SRP9 MDM4 U2SURP IFT25 NEXN ENG BTG3 PROCR DBNL ACADM XPA EGLN2 SNX24 AMIGO2 THBD ATP1A2 WDR27 TBCA DCAF6 FNIP1 LAP3 RNF168 HLA-C SDF2 NOL8 CDKN1A B2M STARD7 GBP2 NNMT MPC2 USE1 CUL3 NEMF RANBP1 ZNF148 SHOC2 EIF3M SYNJ2 SPPL2A LILRB1 SSR3 FHL1 DPP7 TMSB10 FCGR2A TIMP2 CD163 MTMR6 ASXL1 IL18 BTF3 SERPINE1 CHCHD6 TXNDC12 LY96 AHSA1 PPP6C SERPINB2 SH2B3 TMEM60 ATP1B3 IRF7 ATP6V1A GASK1B KPNA6 NUCB2 FCGBP SWAP70 ELL2 MMP19 PSMD6 HBD PEPD WASF2 LPP HBA1 PCYOX1 SESN3 SAMD4A TRIO ATP6V1G1 ETFB ATP5PB TUFM PSMD4 TMEM37 PBX3 TCEAL8 CHML DCAF7 MLLT11 PPP1R12A OSTM1 ZFC3H1 RPS6KA3 PTPRM SERP1 PLEKHM1 PRPF3 ALKBH5 CD59 NCBP2 EEF1A1 A2M ECM2 ADIPOR1 GOLM2 BOD1L1 SYNE3 MYL7 CAPG NMT1 NBN CRY1 PSMF1 HSPB1 MAN1B1 NDUFB6 ID2 SEC31A ARHGAP29 COPS6 SYT11 GIGYF2 NAA50 SRSF11 CDK11B TTPAL FCHO2 PSMB1 LIMS1 PIM1 ANKRD11 SLC5A3 GTF3A AQP1 LRP10 BCLAF1 IFNGR2 RABEP1 H4C3 CCN2 SLC7A11 TMEM134 MRPS5 MRPS15 C1QBP IFITM3 SRRM1 ANKRD50 HOOK3 SLC6A6 TCEAL1 LRP1 ACOT13 BHLHE40 NDUFS4 KIF13B DNASE2 ZNF84 RPS17 REPS1 MMP12 RPS6KA1 PRELP UNC50 EAF1 EIF4G3 RRM1 CHD4 TMEM91 PSME1 TIAM1 CTSO TM4SF1 CNIH1 CCR5 RAB12 TMEM59 DUSP23 IDH2 BRD4 CARD8 PFKP TNFSF13B BTK SRGAP3 CSF3 SHTN1 VPS28 NDEL1 FEZ1 PPP1R15A TAF13 QDPR RAC1 TPR RPS4Y1 KCNMA1 NCKAP1 CSTB TMEM147 MERTK BOLA2B MRFAP1L1 RNF5 THEMIS2 ALCAM CAVIN1 CHCHD7 PLTP NRDE2 CLCN3 MAF RPS19 SCOC SLFN11 PTP4A1 UQCR10 ADM HNRNPH3 SCAF11 ATP5MC2 GPR155 IL6 ESF1 RNF145 MARCO PARP6 CLTC C1R RNF34 DOCK5 RANGAP1 MAP4K4 SEC61G CALU RFX5 PDE4B MAPK13 EIF4EBP1 ARHGAP21 TMSB4X SLC20A1 ICE1 TRAPPC2B RBM3 CHD1L BNIP3L RAB31 CPED1 RNF11 NSD3 PSMC5 POLR2J ZBTB10 ADD3 GLIS3 DDRGK1 SEC24B FMOD EPM2AIP1 HEXIM1 ELOVL1 PTX3 KLF13 POLE CBLB OAS1 SND1 SLC25A3 SMOX NAGA MEA1 PTGIR DHX38 RHOA MAGOH SMS CYBB ZNF609 ELOF1 BHLHE41 OTUD1 GNB2 ATP6V1F ZNF350 SPRING1 LYPLA1 SPATS2L IAH1 SYNE2 ASAP1 ANKS1B EDEM1 ST8SIA4 MRPS21 USP15 EIF4G1 NBDY ATP9A UBL3 PLGRKT TBC1D1 B4GALT1 SETD2 TUBA1A NFE2L2 ZNF451 TSR2 ERP29 MARCHF8 TMEM167A PPIG NCEH1 LPGAT1 EMP1 CELF2 HSPA6 UBAC1 LHFPL2 CDKN1C KDM2B PRDM1 GADD45G RNF125 JARID2 CDC42 SMU1 BCL10 LPAR6 DYNC1LI2 IFI44L WTAP TNPO1 FAF2 LIN7C CAPZA1 PAFAH1B2 HNRNPK BAZ2B CPEB2 FERMT2 SCYL2 KLF11 LIMS3 C1orf52 TOR1AIP1 IFIT2 UTRN SMAP2 SYAP1 N4BP2L2 FASTKD5 WDR45B STT3B TLN1 ATF7IP SKIL CUTA ESCO1 CWC27 CFD FMNL3 N4BP1 FAU GPX1 MARCHF1 RAB10 FRMD4A GNB1 RPL19 RSU1 ANAPC7 PNPLA8 CAMSAP2 JUN TIMMDC1 RPS27A RPL24 SESTD1 BLNK ELF1 F3 CEBPZ ZNF267 CYTL1 ARPC5 STAT2 MRPS33 SNX9 HLA-B APPBP2 MAVS SSH2 PPP1R13B THYN1 CCT3 ARFGEF1 HADHB SPINT2 HLA-F SRGAP2 METRNL EIF2B4 RRAGA RPL23A MPZL1 R3HCC1L DCTN5 SURF2 ACSL4 PTGS1 PEAK1 UBE2Q2 ISG20L2 NFKBIZ CYCS ZC3H12A INO80D MBD2 PTCD2 ARPC1A SATB1 METTL23 UFM1 SRGAP2B LAMTOR4 SDC3 EFR3A NR1D2 COXFA4L3 BAG3 CD55 ATP1B1 ITPRIPL2 PHKG2 GBA2 IFI6 HNRNPH2 NOP56 PAPSS2 FAM20C RLF LITAF SLC25A28 MRPS7 SLC7A8 CCRL2 COL14A1 SERF2 DR1 PHIP SUMF1 MMP9 FAM50A KIAA0930 GM2A COMT TUBGCP2 TTF2 FNDC3B EDF1 TMEM192 THSD7A SIRPA TPRA1 MFAP1 DERL2 HERC2 H1-0 TNRC6B ANAPC5 SELENOS MAN1A2 RDH10 ENO2 CNPY3 COA1 RPL36AL OSBPL1A ACBD5 CERK MRPL36 TNS3 EIF2B3 HNMT LY86 SMDT1 UBE2F ASPH MARK3 CDK13 MXRA7 PLAA FILIP1L SP1 BCAS4 IRS2 USP53 ZFP36L2 CD33 AP1B1 PDIA3 SOX4 NAP1L4 ING2 ELOVL5 KLHL8 ARL8B TOX4 RASSF4 ATP6V0E1 CHMP2B MAOA XRN2 RIPOR1 PARN SCAF4 CCDC88A AFF1 ERG28 FEZ2 NUP107 RASA2 SPCS2 SCPEP1 GFUS PSIP1 MKLN1 WBP4 TTC19 NDUFA1 GPATCH2L GAA WSB1 ARID3A DPY30 CMC2 SDS DBI TMEM131 CCNYL1 STRAP RGL1 F2R ARF6 USP14 RBM14 ECH1 FBLN1 DAD1 PTAFR TNFRSF12A SUN1 CXCR4 CDC123 PABPC1L AK2 CD36 SERPING1 SLU7 ASPSCR1 UBL5 MALT1 TAF1D VPS13B NPM1 HMG20A EGR1 SUPT6H STX11 PLPP3 BOLA3 ZNG1F TXN NUP214 LPL KIF1B RRM2B ILRUN ZSWIM6 HEBP2 VGLL3 VPS4A EGR2 CHD6 LARP1 VDAC2 SDF2L1 ACAP2 IPO5 CNOT11 CSDE1 NUCLEOLIN ARRB1 NR1H3 CHP1 TBC1D5 ANKRD28 VSIR DHRS3 CYTH4 ERO1B C2orf92 CD2AP LSM6 TOR1AIP2 PSMC3 CLIP1 RWDD1 VPS26A ABHD3 TTBK2 CALHM6 TNFAIP2 MRPL52 DDX52 FGD4 ANP32B ELOB GSAP RNF7 FXR2 WNK1 NME1 KHDRBS1 REST IRF5 VHL OLFML3 HNRNPUL1 RPS2 COLGALT1 HEXA MPHOSPH8 ETFA LGALS9 RPL28 RPS13 BEX3 ADH1B PPIP5K2 RPL35 IFNAR1 GGNBP2 CERT1 CAMK2D RSRC2 DAAM1 GRIPAP1 WBP11 ABCA9 TNFSF15 APOL6 LAMP1 CHST15 HP1BP3 KMO HMGN1 CYP27A1 TPP2 RNF24 BICD2 CYB5A CD38 RRAD PLXNC1 MTHFD2 SLC25A5 RSL24D1 MPC1 EGR3 TMEM18 CLEC4E ARHGAP30 JMJD6 DMAC2 CCL20 TXNL4A FPR3 IER3 SLC2A3 INTS11 PIGC TXN2 FOLR2 APLP2 ARHGAP26 RPS27L ZFP36 HSPA5 RBBP8 ECHS1 TUBA4A RCN3 OASL ATP6V1B2 ARL10 SELENOP MAFB RASSF2 UBXN4 C11orf58 PRDX3 HMGB2 GNL1 ANKRD17 LRCH3 MGLL MYCBP2 DDIT3 AP3S1 FCGR2C RSRP1 TMEM258 C1QB SERPINB6 HSD17B12 CALCOCO1 MAP3K20 SACS DDX46 ASPN RILPL2 H2AJ JTB NCBP2AS2 ATG14 CD69 RPL39 LTBP2 SPTBN1 PTPN18 TRIP12 UBE2L6 TMEM205 PHACTR2 ISCU ETNK1 SMURF2 PABPC4 FYTTD1 COL1A1 ZNF25 SNN MBP HS3ST1 COMMD3 TKFC PHTF2 S100A9 ADSS2 FEM1B IL1R2 FOS NUFIP2 UBE2Z NPL RPL36A POLE3 USP7 PHF3 FDFT1 PTPN2 FGL2 DNAJC10 RC3H2 ADAMDEC1 RPS15 LGI4 HNRNPC SLC8A1 ITPR2 GADD45A NRP2 MS4A6A ZNF91 SEC23B FKBP15 BAG5 TRAPPC2L RABIF GNA13 KIAA0232 HIP1 EED UBA3 JDP2 IL6ST FNBP1 PPRC1 CD93 CYRIB EVI2A SEC24A UBQLN1 DPP9 CCL4L2 GIMAP4 LIMCH1 SUMO1 PSMB7 ITPRID2 RPS12 SNRPD2 GSTK1 BIRC2 NFKBIA VPS37A APOD BAG1 ZBTB4 DUSP1 MAPKAPK2 NDUFS2 NUDT16 SSB PLIN2 HECA TIMM8B ILF3 NOPCHAP1 IFITM1 PPP2CA ARF4 OST4 RPS11 REXO2 SPARCL1 FUBP3 DUSP4 SNX5 SLC67A1 VDR GUSB CYB5R1 PUM2 RGCC AP3D1 EVI5 SLC40A1 IL7R PTPRJ ARPC5L COX5A EIF3J TCOF1 SLC11A1 CCDC167 PDHX SURF4 CRK MPP1 BABAM1 LATS2 CTSB TMEM219 EBF1 ATP2A2 CHD9 GRB2 ATP5MJ RHOBTB3 MANF SLC36A1 USP12 DNAJC13 ETV1 CMTM7 CFH ATP5MC1 GPN3 TNFRSF10D ATG3 MBNL1 ARPP19 IFT22 PDP1 REV1 MCF2L LST1 PLN NOC3L CZIB PPP1R14A TMEM14B TWF1 ZDHHC3 RHOG SCARB2 CDS2 YBX1 GOLGA5 CD163L1 EZH2 GBE1 DICER1 UPF3B RP9 ZNF746 ADH5 CUL4B IGFBP7 NR4A2 TSPYL4 WNK3 TCF7L2 TLE4 FADS1 RTF1 ATP5PF CLSTN1 TFPI LPIN1 LCP1 PKIG PRKAG2 SNRPG TMCC1 NXT2 HEXB GPATCH8 MAFF CCT7 CD63 TFG GALNT1 C9orf72 LRP11 PSMC4 PTGER4 CD82 PAN3 HSD17B11 RGS5 DMXL2 ZNF574 SCD NRXN2 SYNRG GSTO1 CPNE3 TGOLN2 RPS3 TSC22D3 TRAM1 CD53 RAMP1 UBC CEBPB GTPBP1 CCL4 ZKSCAN1 ADORA3 STMP1 EID1 PURA WDR45 AIMP1 CARD19 RGS1 PLOD2 C2orf69 NEU1 LYRM2 UXT PLBD1 LIPA RBM17 GFM1 PLEKHA4 B4GALT5 FYCO1 ITGB2 TMED4 ABCA8 TP53BP2 TTC7A CCDC25 LTBP4 TXNL1 ETS1 PDE4C IRF8 EMC7 RND3 COX6A1 PRKRA PPP1CB COX6B1 SNRPB2 HTRA1 CLN8 AHCTF1 HIRIP3 P2RX7 DENND1A SYF2 RPS27 FGD2 CACUL1 RPS29 TOMM7 WDR54 MEAF6 RTL5 REL CD209 CNOT7 NAA38 ADAP1 EFEMP1 CTSA DDOST PIKFYVE ADRB2 MRPL22 IER5 RABGGTB PCDH9 RRAGC BRIX1 PCED1A ZMYND11 MRPL20 GPI NANS TXNDC17 UBE2K HIF1AN NDUFAB1 ALDOA PAIP1 KAT6B ADAM17 SYNM SFT2D1 WDR33 RAB2A ZC2HC1A RFX1 CMPK1 CSRP1 CCL18 TNFAIP8 H2AC19 ENPP2 MAPKAP1 TNS2 CLEC7A CLIC4 ATP6V0A1 TIAL1 CDC27 PHLDB2 AGPAT4 PPIF UBAP2 PTPN11 SELENOF ACTR2 TRAPPC3 DNAJB1 VAC14 DPYD ENO1 TSPO ADPRH GYG1 MACROH2A1 PDE12 FAM120AOS GNL3 RPL13A HNRNPD G3BP2 TSLIG3A EHMT1 MAD2L2 GPRC5C SLMAP HCLS1 LRSAM1 SMARCC1 LUC7L KIDINS220 PHACTR1 CIAPIN1 RALBP1 RTRAF TBCB CKAP5 UBE2J2 BDP1 LSM5 SNAPC1 MTSS1 AAK1 CCT4 LAPTM4A TPM3 CALM2 SEPTIN11 APPL2 PLAC9 KDELR2 SNRPD3 ZSWIM7 RAB18 ALG5 ANAPC11 RPS25 ANGPT2 EIF3C PPARG HLA-DPA1 NXF1 MSRB3 SDC2 MCL1 SAR1B TLK1 MEF2A S100A11 PRKAR1A COX17 S100A10 ANXA2 SPART ZNF573 REPIN1 MCRIP1 EIF4A3 CHMP2A PIP4P1 DDX3Y SOCS4 NABP1 DCAF5 SMIM30 TMPO TMEM165 GTF2F1 OTUB1 SERPINF1 FGFR1 HSPE1 SDHC BAP1 CNOT4 EMP3 BANP EWSR1 BGN EIF3CL PHC2 EIF3H PLCB2 CPD MIOS SNRNP200 RIT1 BCL2 ATL2 VCP SPAG7 EXOSC6 MRFAP1 ANXA4 DOK2 FBXW7 CCL8 ITGA8 TNIK MDN1 PTN NKRF MYH10 DHX30 H1-10 CCDC59 TIMM13 IARS1 TMEM9 CDKN2AIP SF3B5 GNAI3 CYB5R4 PPTC7 RUNX1 DPM1 TIMP3 SCFD1 EP400 ATF4 MTRF1 RFX2 ARHGEF12 RBM28 TSG101 RBBP7 VSIG4 WDR1 FOXN3 DENND4B APH1B ICE2 APOC1 DDX17 YTHDC1 UBL4A REV3L PILRA CKS2 HMGA1 RBM5 ACTR10 TAF3 MFAP4 COPS4 FCGR3A ATP6V1C1 GRK3 FBP1 IGSF6 ARHGAP25 SBNO1 PIK3R5 ME2 CHMP3 CTNNB1 BACH1 TMEM107 RGS16 ACTA2 ARHGAP5 TM2D2 CCDC91 SLC35A4 RPL18 UBE2J1 RASSF3 CDK5RAP2 SRSF5 TAOK3 CAPZB TM2D3 TPGS2 PIK3C2A TOB2 NDUFB1 CCDC170 DDX50 MVP TNFSF14 ADD1 DNMT1 ZHX1 SH3GLB1 LTAP1 C3AR1 RAB11A NDFIP1 SNRNP27 IER2 SSU72 KLF10 SMC2 TPI1 MARF1 SRSF6 IST1 MAP4 CHSY1 ILKAP GNAQ CISD2 BRK1 PLP2 S100A8 PLD3 DOCK8 HPCAL1 PHAX ATF7 SLC25A6 HMGCR ZNF652 NCOA2 SCIMP COPB2 MKNK2 SAP18 SIGLEC10 PSMB3 FMO2 MTR PCSK7 PRDX5 POLD2 TRPM7 EPC1 CITED2 JPT1 YTHDF3 NLRP1 ATG7 GRPEL1 NARS1 TCEAL9 SAR1A EMB TECR CREB3L2 RFTN1 SERPINA1 SLC16A10 ACP2 YPEL3 CLIC1 SKIC3 FAF1 NET1 TYROBP NME4 ZNF800 PPP4R2 NDUFA3 PPP1R7 CYB561D2 CPSF2 CLINT1 TMEM256 NAGK G0S2 MTIF3 NPRL3 ANXA11 RAB32 FAABTP RNF141 PRXL2A HSPA1B ZNF181 CACYBP MARCHF7 RALA SHISA5 ZNF24 OLR1 GOLPH3L UBP1 COPS2 TGFA LAMB2 ANO6 RRAS UTP6 MRPL33 MOAP1 CAPRIN1 GNG5 PHB1 LMOD1 TTC1 CSF1R CASP8 NPHP3 MBTPS1 NCAPG2 INPP5D KDM1A POLR2E TMED2 ITGA5 MICOS10 PCGF5 DKK3 SETD5 ATP5MC3 APOE CAPN7 CCDC14 EPS15 CHORDC1 STOML2 EXOC5 HSP90B1 EIF1AD GLA COQ4 CEP85L CSF2RB ARHGAP17 NPC2 ETV6 RYK CTSZ GPRC5A PURB JAML UBXN2B SLC1A3 IDH1 HIGD1A ZNHIT3 MMP10 PANK3 HM13 MSL1 MYL9 PPCS SPEN SENP6 APP RPL4 DCTN6 PSAP SNRK ASAH1 NFKBIE FPR1 MRPS14 PPIE EBP CRCP NOP10 DRAM2 BTN3A2 FNBP4 PMEPA1 NDUFB4 S100B SRA1 CEMIP2 TDG IFI27L2 DPM2 CIB1 CCL3 NELFE SNX8 AEBP1 PFN1 EIF3G RPSA2 CBX3 ADIPOR2 FBL CD300LB CCL7 CLU VEGFA RBM22 PSMD11 LZIC SF3B2 EMC4 GADD45B DOCK10 PSMC6 GFRA2 CD9 UTP3 RIF1 NEDD8 SPTY2D1 CUL5 F13A1 PNISR RIN2 PDCD5 MRPL55 SNRPF SECISBP2 INTU PPHLN1 DYNLT3 ITGB5 COPA FAH GGTA1 SRFBP1 DUSP2 STT3A UBAC2 CD58 ACTB CTSL LRPAP1 NDUFS8 HACD3 SNRPA1 TJP1 LRP12 RSL1D1 SETD7 HADHA CTTN RIOK1 PPP1R14B TMEM9B SIRT1 PPARA CD164 PLPBP PRR13 RMDN3 OAZ1 TTC3 ACP5 TYK2 FRG1 ATP5IF1 HMGN5 HADH PSMD12 CCL3L3 MMADHC LRRFIP2 MAP4K1 MPRIP DCAF11 EIF2A CD44 SP100 BCKDK DCN RNF130 KPNB1 PPIB ZC3H12C PSMD13 UBE2A RHOT2 ATF2 COL3A1 RPS7 ACTR1A PRPSAP1 CREG1 SKI ANAPC13 SEC63 MEF2C COL5A2 FLNC NUP50 KLF7 HDDC2 MILR1 RAP2C PRSS23 MAP3K11 ELAC2 ATP6V0B ATP5PD HOMER1 BTG2 TIA1 NDUFA2 PSMD1 RBM8A SSNA1 TCF4 MOV10 HTATSF1 RPS16 PAIP2 CCT8 SNX2 MLLT10 PRCP POLR2I VIM SNX10 CHD1 DCTN2 CSE1L SETD3 PPP1R15B THBS1 FHOD1 CXCL12 RPL9 RAB29 PARP4 TMED5 PSMA3 FGFR1OP2 H2AZ2 NDUFB2 PAPSS1 MESD MYO1B EMP2 CTNNA1 MRC1 SLC7A7 FUOM SSH1 DENND4A NTPCR RMDN1 BROX ING3 STK17A PREX1 SYNGR1 JUNB CS SNAPIN NUDCD3 RPS23 TREM2 CGRRF1 PNRC1 APMAP RPL6 SIPA1L2 ARL4A LAPTM5 AUP1 OXR1 TAF9 CPPED1 DPYSL3 INSIG1 TCN2 MICALL1 HBB GSN BPNT2 FAM111A BTBD1 NRIP3 NUP153 LAMTOR1 RPS28 ARL6IP5 RRAGD EIF5B GPNMB C6orf62 RBMS3 NPTN SIGLEC1 TRIM8 SLC43A2 SPP1 CYLD ABI2 PICALM GSK3B MED14 MRPL51 SURF1 PPM1B RAP1A MED4 GTF2A2 ZRSR2 NFYC ERC1 MRPS16 IL2RA RBBP6 NDUFA8 RNF181 PRP4K THUMPD1 ALDH9A1 RPL36 TMED7 ZNHIT1 SUCLG2 HINT1 ACKR1 MLF2 ZNF331 ADAMTS4 MYO5A PIGT TMEM176B TXNIP HMGXB3 FABP5 GPR183 APOBR VIRMA PDXDC1 TPCN1 KMT2E SERPINE2 ARPC3 MCTS1 FRMD4B ACTG2 TRIM26 INIP NDUFV3 CYRIA CYP20A1 ORAI1 ATP5MF FKBP2 ATP6V1E1 CDK12 USP36 CFL1 PCMTD1 UBAP2L GNG12 PHF11 MX1 NCF4 CTSC TSPAN14 CCL5 IQGAP2 HAUS1 ECHDC1 TENT4B JMJD1C EIF5 MRPL13 PELI1 CENATAC KCNAB2 IMP4 SH3BGRL3 TRAK2 SLC35E3 PSMA6 PDZD11 ZBTB34 RPL14 BRD2 GMPPA GTF2H5 SMC4 CENPC NDUFAF8 STX12 PSMD8 MRPL21 TRMT112 DAB2 OXA1L NUPR1 PMAIP1 MDH1 UBE2N RCSD1 VMA21 GAPVD1 SORL1 CLEC2D CHD2 POSTN RPAP3 VPS13C PXDC1 TUBB PKM POLR2K BCL6 TDP2 FST METAP1 SBDS TRA2A PARVB CCT5 MGP PTPRG IVD TMCO1 CCNI NRIP1 ADA2 GLDN KYNU CTR9 MLLT6 NUMB RHOB UQCC2 DPAGT1 HSPA1A MCM5 TIMM17A POLK ERH MPHOSPH6 TMEM51 TOP2B COX14 CEP350 TGFB2 MFAP5 KLHDC8B RNASE1 MAP3K8 GPRIN3 IFNGR1 EFHD2 RPL21 FIS1 DNAJB9 SNX3 TMEM208 COMMD9 CANX CUEDC2 RAD23B ACBD6 RPL37 EI24 XRCC5 ZCCHC10 CSNK1A1 UBE2D2 RTCB DYNC1LI1 FLNB TCEAL4 TAX1BP1 DYNLT1 TAF11 SIK1 CAPNS1 RGL2 NDUFB9 UHMK1 ADAM10 RBMS1 YME1L1 COMMD7 TPRKB SYNGR2 NPIPB5 PIAS2 MRPL18 HAT1 AHCY WASHC3 EXT1 DCTN1 HEG1 PLA2G7 CPM CLEC5A SEMA5A PBXIP1 NHLRC2 AQP9 RSF1 IL13RA1 PPP3CA APBB1IP PTAR1 PFN2 MOB1A YWHAB TRIM44 BRWD1 COL16A1 GMFG SERINC3 NDUFS5 PDIA6 PDCL3 MTLN GCLC EREG PCBD1 PER1 MFF C1S BASP1 EMILIN2 SKAP2 GSDME SAFB2 CCDC174 HLA-DRA TALDO1 CDCP1 KRT10 GNG2 PTPN7 ENSA ZNF292 MFSD1 PTPN1 AP2M1 HBA2 TXNRD1 HECTD1 RASSF5 NBR1 ESYT2 SCN5A DEF8 KBTBD2 GPR137B SPRED1 GPR34 MRPL3 COX8A CPT1A NFIL3 GLB1 FUS CERKL AP2A2 FAM13B TUBB2A ZMYND8 TNFRSF11A PDHB ATP5MK ARAP1 SSBP1 PKD2 CTDSPL2 OMD TOR3A EIF2AK4 NRP1 ST14 RAB20 DDX5 UGCG PLEKHO1 ATP2B4 KIFAP3 TAOK1 BST2 TNFRSF1B SIRT2 DSC2 GRAMD4 GRN DCAF13 IQSEC1 PDS5A ARMCX3 ARPC1B SPARC NDUFB10 CCN1 SF3B6 AGFG1 APPL1 CWC15 ZNF644 ABCE1 PPP4R3A TMEM167B TSLIG1 NDUFS3 GLO1 SELPLG KTN1 OGT ITGAX ARF1 NAPG CALD1 LAMTOR5 NMD3 HSPD1 BCL2A1 ITGAL ZFP91 LDB2 CSF3R TRMT10C NBL1 PGM2L1 IGFBP5 SPCS1 ARRDC3 STAT6 MARCHF6 PAWR SH3BP2 SUCLG1 USP33 COA6 NPPA CDC5L SNX12 COL6A1 DKC1 TRIM22 MRPL40 GLUL HINT2 CHCHD1 HUWE1 IL1R1 KDM2A CREBRF YTHDF2 DUSP22 SDCCAG8 SNCA BPTF EDEM3 CTNND1 CSF2RA SVIP FKBP1A BTG1 NAXE UBA7 PRDX4 PEBP1 DYRK4 SGPL1 ANKS1A HPRT1 GOLGA7 MS4A7 RPL7A HEY2 VPS29 VCF2 KPNA4 NFIA COX5B TMED3 RPS5 SCNM1 TARDBP MGAT4A POLR1F ZNF326 SSBP2 CXCL10 ZMYM2 KLF4 RPL31 SCAMP3 ATRX B3GNT2 APOBEC3C TOP1 AURKAIP1 TRIB1 FLI1 SLC35E2B NCF2 SEMA3C TMEM39B TAF15 EHD1 ATRAID FN1 NDUFAF3 PDE4DIP RPSA SLC9A7 PLAAT3 VCPIP1 PDGFRA PRKDC MIMS2 MYDGF C8orf33 DDX56 SNRPC ERICH1 CD86 AP2S1 MARCKS RPS9 HBEGF SYNCRIP BRD3 NGDN P2RY1 ENPP4 TMEM87A DEF6 PEA15 PSME3 USP8 PHPT1 LSM3 LCOR PARP14 ANP32A WDR83OS SLC12A2 CPE BMI1 TMT1A TNFAIP6 ITSN1 PSMB4 CYP1B1 SERPINB8 CIAO2B FAM161A TOMM22 FAM177A1 C1orf162 SELENOM TUT4 DLG1 RALGAPB RSBN1L SPRY2 TFEC DIS3 TMED9 NFIB SSR1 MGAT1 SQSTM1 LILRB5 OSGIN1 SAT1 FYB1 HIKESHI TRERF1 OTUD4 IL17RA MYL12A LGMN BRD10 SUPT16H WDR41 SERPINB9 RUNX3 CCL2 BTBD7 SMAD7 RAB1A LRRK1 GEM PI4KA IL1RN CD46 UFC1 POP4 NUDT9 NOLC1 NQO1 LUM SH3KBP1 CDC16 CDC50A YPEL2 MSL3 CIAO2A ANKRD40 ZBED11 MPEG1 UBE2V2 ATE1 TMEM33 OSTC PIK3CB ANKIB1 JAG1 ARL5B GDE1 HLA-DRB1 SIPA1L1 UGP2 PDGFA QKI MIF4GD RAB6A IRAK3 UBE3C DLC1 NOTCH2 PTCD3 WDFY3 GDI1 UBE2E2 DNAJC15 UBAP1 HPGDS ZDHHC20 FCGR2B OGN IL1B
